Paper: PMC12334610
Source: Rummagene, which extracts columns of genes from supplementary tables. Genes are given as human symbols even where the study used another organism, and not in the table's order.

Column: 41598_2025_14566_MOESM1_ESM.pdf-0-Gene_Symbol
Genes (10): TPP1, HLA-DPA1, IFIH1, MMAB, DRAM2, HLA-A, TOR1AIP1, UBXN6, HLA-DPB1, ITGB2

Column: 41598_2025_14566_MOESM1_ESM.pdf-4-Gene_Symbol
Genes (20): DRAM2, HLA-DPB1, TCHP, ANKRD36, ITGB2, HLA-A, HLA-DRB5, CTSH, HLA-DRA, HLA-DQB1, HLA-DPA1, GSKIP, CTSB, BTN3A2, HLA-DQA1, SPSB2, HLA-DRB1, NUP50, VPS28, RPS28

Column: 41598_2025_14566_MOESM1_ESM.pdf-5-Gene_Symbol
Genes (7): HLA-DPB1, HLA-DQB1, XRCC4, RBM23, HLA-DPA1, CD37, HLA-A

Column: 41598_2025_14566_MOESM1_ESM.pdf-6-Gene_Symbol
Genes (13): IL16, HLA-DRA, PDXDC1, RNASEL, GSKIP, TOR1AIP1, HLA-DQB1, HLA-DRB1, ANKRD36, IRF5, ULK4, HLA-DPA1, BST1
